Paper: PMC3531304
Source: Rummagene, which extracts columns of genes from supplementary tables. Genes are given as human symbols even where the study used another organism, and not in the table's order.

Column: 1471-2164-13-429-S4.xls-Sheet1-Unnamed_8
Caption: 21 putative pig chimeric mRNAs were matched to known human chimeric mRNAs (Additional file **4**)  Additional file 4Pig putative chimeric mRNAs similar to known human chimeric mRNAs. Pig putative chimeric mRNAs were aligned to known human chimeric transcripts. The table represents the BLAST results and the annotations of human chimeric mRNAs in ChimeraDB version 2.0  Click here for file
Genes (14): ADORA1, ANO10, BLOC1S1, CTNNA1, EEF1A1, FKBP3, MECOM, RHOQ, RUNX1, RUNX1T1, SH3D19, TARDBP, USP21, WIPI2
